Source: Rummagene, which extracts columns of genes from supplementary tables. Genes are given as human symbols even where the study used another organism, and not in the table's order.

Genes (33): ACLY ALB ALDH7A1 BDNF CACNA1A CACNA1B CACNA1C CLCN2 CREB1 CRH EDN1 EGF F2 FOS GABRQ GNB3 HTR7 IL6 INS KNG1 MMP9 NOS3 NOTCH1 NPS NPY NTS POMC PRL SST TAC1 TH TNF WDTC1
Column: BCN-10-363.nxml--Name
Caption: parameters, including the degree and betweenness of sub-network nodes, were determined and shown in **Table 2**  Centralities of nodes of sub-networkINSALBFOSF2TAC1IL6SSTTNFNPSEDN1BDNFPOMCCREB1NPYKNG1HTR7EGFPRLNTSNOS3CRHTHMMP9GNB3WDTC1NOTCH1CACNA1BCACNA1AALDH7A1CACNA1CACLYCLCN2GABRQ

Paper: PMC7101513
